Paper: PMC13697528
Gene lists read by software from the paper's tables and supplementary files (Rummagene). Names were converted to human gene symbols, whatever the organism studied; row order is not kept.

Column: CNR2-9-e70731-s001.docx-2-GeneSymbol
Genes (12): SEPTIN6 CLDN15 FNDC3B RAB18 TTC17 ZNF638 PVRIG RANBP2 ADAP2 PSTPIP1 SOS1 QSER1
